Paper: PMC10640740
Source: Rummagene, which extracts columns of genes from supplementary tables. Genes are given as human symbols even where the study used another organism, and not in the table's order.

Column: 13148_2023_Article_1588.nxml--Gene
Caption: RNA 2 µl, 5 × Reaction buffer 4 µl, SweScript RT I Enzyme Mix **1**  The primers used in real-time PCRHDAC3Collagen 1α-SMACDH1CDH2VimentinTGF-β1GATA3AGERAQP5HOPXGAPDH
Genes (8): CDH2 HOPX HDAC3 GAPDH AQP5 GATA3 AGER CDH1
